Paper: PMC3739714
Source: Rummagene, which extracts columns of genes from supplementary tables. Genes are given as human symbols even where the study used another organism, and not in the table's order.

Column: v1.xml-TABLE_1-Gene
Genes (26): AKT1, AKT2, ATR, CCR5, CDC14B, CDX2, CHEK1, COL1A1, COL1A2, CTNNB1, DSCC1, FANCA, FBXW7, FHIT, HMGA1, HPRT1, KRT14, MAP2K4, NANOG, PDPK1, PIK3CA, SCO2, TP53, TTK, USP7, XIAP
